Paper: PMC5630035
Source: Rummagene, which extracts columns of genes from supplementary tables. Genes are given as human symbols even where the study used another organism, and not in the table's order.

Column: supp_gr.226589.117_Supplemental_Data_S2.xlsx-Data_S2-HGNC
Caption: Supplemental Material
Genes (9): GRIN2A, KCNQ2, KCNT1, PCDH19, SCN1A, SCN2A, SCN8A, SLC2A1, STXBP1

Column: supp_gr.226589.117_Supplemental_Data_S3.xlsx-Data_S3-Gene; supp_gr.226589.117_Supplemental_Data_S1.xlsx-Data_S1-HGNC
Caption: Supplemental Material
Genes (11): CDKL5, GRIN2A, KCNQ2, KCNT1, LGI1, PCDH19, SCN1A, SCN2A, SCN8A, SLC2A1, STXBP1
